Paper: PMC5749784
Gene lists read by software from the paper's tables and supplementary files (Rummagene). Names were converted to human gene symbols, whatever the organism studied; row order is not kept.

Column: pone.0190439.s001.xlsx-Raw_Cq_Data-Target
Caption: All raw data used in this study may be found in the Supporting Information (**S1 File**)  Study data.This file contains all of the raw PCR and histological data for this paper. The ‘Raw Cq Data’ tab contains Cq data, where blank cells represent undetected genes which were set to the maximum Ct of 39 in order to perform statistical analysis. All histology data used for regression can be found in the ‘Histology Data’ tab.(XLSX)  Click here for additional data file
Genes (44): ACTB, ACVR2B, ADIPOQ, ANKRD2, ASB15, CASP1, CASP3, CCN2, CEBPA, COL1A1, COL3A1, CSRP3, FABP4, FBXO32, FN1, FOXO3, IGF1, IL10, IL1B, IL6, LOX, MMP1, MMP3, MMP9, MSTN, MTOR, MYF5, MYH1, MYH3, MYOD1, MYOG, PAX7, PDGFRA, PPARD, PPARG, PPARGC1A, PTPN4, RPS18, TGFB1, TIMP1, TIMP3, TNF, TRIM63, WNT10B
